Paper: PMC10998920
Gene lists read by software from the paper's tables and supplementary files (Rummagene). Names were converted to human gene symbols, whatever the organism studied; row order is not kept.

Column: 41467_2024_47275_MOESM1_ESM.pdf-60-Unnamed_0
Genes (13): ALCAM ASCL2 AXIN2 CCND1 CTNNB1 GAPDH LGR5 LRIG1 MKI67 OLFM4 SOX9 TERT WNT3
